Paper: PMC11015108
Source: Rummagene, which extracts columns of genes from supplementary tables. Genes are given as human symbols even where the study used another organism, and not in the table's order.

Column: mmc1.xlsx-Table_S1-Supplementary_Table_S1_Positive_results_and_colocalization_results_of_TWAS_analysis_of_blood_tissue_eQTL_and_IBD
Genes (79): AAGAB, ADAM15, ADCY7, ADO, AGER, APEH, ARFRP1, ATG16L1, ATP2A1, ATXN2L, BRD7, C4A, CARD9, CASC3, CEP43, CLN3, CXCR1, CXCR2, DAG1, DLD, EIF3C, ENTR1, ERAP2, ETS2, GALC, GMEB2, GPR25, GSDMB, HLA-DOA, HLA-DOB, HLA-DQA1, HLA-DQA2, HLA-DQB1, HLA-DQB2, HLA-DRB1, ID1, IKZF3, IL12RB2, IL18RAP, IL27, INPP5E, IRGM, LIME1, LNPEP, LOC110384692, MST1, MST1R, NKD1, NPIPB6, NPIPB7, ORMDL3, PARK7, PGAP3, PNKD, PNMT, POLR2E, RAVER1, RBM6, RNASET2, RTEL1, SEC16A, SH2B1, SLC22A4, SLC22A5, SLC26A6, SLC68A1, SNAPC4, SNX20, STMN3, SULT1A2, TAP2, THBS3, TMEM89, TNFSF15, TUFM, UBA7, UBE2L3, ZFP90, ZMAT5

Column: mmc1.xlsx-Table_S2-Supplementary_Table_S2_Positive_results_of_SMR_analysis_of_blood_tissue_eQTL_and_IBD
Genes (46): ADAM15, ARFRP1, ARRB2, CARD9, CD244, CENPO, CFDP1, CISD1, CXCR1, CXCR2, DEMA1, DNAJC27, DYNLT5, EDN3, EIF3C, GPR25, HLA-DQA1, HLA-DQA2, ICOSLG, IL6ST, IPMK, IRF6, ITLN1, KDELR2, MRPL20, MST1R, MUC1, NDFIP1, NFIL3, NME8, NPIPB7, NTN5, PARK7, PRKCB, PRXL2B, PSMB9, RNASET2, RPL9, RTEL1, SLC68A1, SNAPC4, STMN3, TAP2, THBS3, UVSSA, ZFP90

Column: mmc1.xlsx-Table_S3-Supplementary_Table_S3_Positive_results_and_colocalization_results_of_TWAS_analysis_of_blood_tissue_eQTL_and_UC
Genes (47): AGER, ARFRP1, C4A, CARD9, CXCR1, CXCR2, DAG1, DDAH2, DLD, ETS2, GNA12, GPR25, GSDMB, HLA-DOA, HLA-DOB, HLA-DQA1, HLA-DQA2, HLA-DQB1, HLA-DQB2, HLA-DRB1, HLA-DRB5, HSPA1B, ID1, IKZF3, IRF5, LIME1, LOC110384692, LST1, MARS1, MMEL1, MST1R, ORMDL3, PARK7, PIM3, PRXL2B, RAVER1, RTEL1, SEC16A, SLC26A6, SLC68A1, STMN3, TAP2, TMEM89, TNFSF15, TTC34, UBA7, ZFP90

Column: mmc1.xlsx-Table_S4-Supplementary_Table_S4_Positive_results_and_colocalization_results_of_TWAS_analysis_of_blood_tissue_eQTL_and_CD
Genes (54): AAGAB, ADAM15, ADCY7, ADO, APEH, ARFRP1, ATG16L1, ATP2A1, ATXN2L, BRD7, CARD9, CEP43, CISD1, CLN3, DAG1, EIF3C, ENTR1, ERAP2, GALC, GBA1, GSDMB, ID1, IKZF3, IL12RB2, IL18RAP, IL27, INPP5E, IRGM, LIME1, LNPEP, NDFIP1, NKD1, NPIPB6, NPIPB7, NTN5, ORMDL3, PLCL1, RAVER1, RNASET2, RPS6KA2, RTEL1, SEC16A, SH2B1, SLC22A4, SLC22A5, SNX20, STMN3, SULT1A2, SYT11, TNFSF15, TUFM, UBA7, UBE2L3, ZBTB12

Column: mmc1.xlsx-Table_S5-Supplementary_Table_S5_Positive_results_of_SMR_analysis_of_blood_tissue_eQTL_and_UC
Genes (33): ABHD11, ACADM, ADCY7, ARFRP1, BOLA2, BRD7, CARD9, CCL20, CFDP1, CXCL5, CXCR1, CXCR2, DYNLT5, GPR25, HLA-DQA1, HLA-DQA2, HLA-DQB2, IKZF3, IRF5, MMEL1, MMP24OS, MST1R, NFE2L3, NFIL3, NME8, PIM3, PRKCB, PRXL2B, RTEL1, SNAPC4, STMN3, UBE2L3, ZFP90

Column: mmc1.xlsx-Table_S6-Supplementary_Table_S6_Positive_results_of_SMR_analysis_of_blood_tissue_eQTL_and_CD
Genes (31): ARFRP1, CARD9, CD244, CISD1, DOCK7, EIF3C, ERAP2, GPR25, ICAM3, IKZF3, IPMK, IRF6, LNPEP, MICB, MUC1, NPIPB7, NTN5, ORMDL3, PLCL1, PVALB, RNASET2, RPL9, RTEL1, SMIM19, SNAPC4, STMN3, SULT1A2, THBS3, TNFSF8, WHR1, ZBTB38
